Paper: PMC13471125
Source: Rummagene, which extracts columns of genes from supplementary tables. Genes are given as human symbols even where the study used another organism, and not in the table's order.

Column: ACN3-9999-0-s001.docx-0-Gene_Symbol
Genes (207): ABCB1, ABCG2, ACE, ACE2, ACKR1, ACKR3, ACKR5, ACVRL1, ADAM10, ADAM17, ADGRA2, ADGRL4, ALCAM, ALPL, ANPEP, APLNR, AQP1, AXL, BMPR1A, BMPR1B, BMPR2, CAV1, CAV2, CAVIN1, CAVIN2, CD151, CD34, CD36, CD46, CD55, CD59, CD81, CD9, CD93, CD99, CDH13, CDH2, CDH5, CLDN5, CLEC14A, CR1, CXCR4, DLL1, DLL4, DPP4, ECSCR, EDNRA, EDNRB, EMCN, ENG, ENPEP, ENTPD1, EPHA2, EPHB4, ESAM, F2R, F2RL1, F3, FGFR1, FGFR2, FLT1, FLT4, GJA4, GJA5, GJC1, GPC1, GPC4, GPC6, GPR4, ICAM1, ICAM2, ICAM3, IFNAR1, IFNAR2, IFNGR1, IFNGR2, IL1R1, IL6R, IL6ST, INSR, ITGA1, ITGA10, ITGA11, ITGA2, ITGA2B, ITGA3, ITGA4, ITGA5, ITGA6, ITGA7, ITGA8, ITGA9, ITGAD, ITGAE, ITGAL, ITGAM, ITGAV, ITGAX, ITGB1, ITGB2, ITGB3, ITGB4, ITGB5, ITGB6, ITGB7, ITGB8, JAG1, JAG2, JAM2, JAM3, KCNJ8, KCNK3, KDR, LDLR, LRP1, LRP2, LRP5, LRP6, LRP8, LY75, LYVE1, MADCAM1, MCAM, MFSD2A, MSR1, NECTIN1, NECTIN2, NECTIN3, NOTCH1, NOTCH4, NRP1, NRP2, NT5E, OCLN, OLR1, P2RX4, P2RX7, P2RY1, P2RY2, PDGFRB, PDPN, PECAM1, PLAU, PLAUR, PLVAP, PLXND1, PROCR, PTPRB, PTPRJ, PVR, ROBO4, S1PR1, S1PR3, SCARB1, SDC1, SDC2, SDC3, SDC4, SELE, SELP, SIGLEC1, SIGLEC7, SLC12A2, SLC12A7, SLC15A1, SLC15A2, SLC16A1, SLC1A5, SLC22A1, SLC22A2, SLC22A5, SLC22A8, SLC27A1, SLC27A4, SLC2A1, SLC2A3, SLC2A8, SLC30A10, SLC38A5, SLC39A8, SLC3A2, SLC43A2, SLC47A1, SLC6A6, SLC7A1, SLC7A5, SLC7A7, SLC7A8, STAB1, STAB2, TEK, TFPI, TGFBR1, TGFBR2, THBD, TIE1, TNFRSF1A, TNFRSF1B, TRPC1, TRPC4, TRPV4, TSPAN12, TSPAN7, TYRO3, UNC5B, VCAM1, VLDLR

Column: ACN3-9999-0-s001.docx-3-Genes
Genes (59): ADAM10, ADAM17, ALCAM, AXL, CD151, CD36, CD59, CD81, CD9, CD99, CDH13, CDH2, CDH5, CLDN5, CLEC14A, CR1, ESAM, FGFR1, FGFR2, FLT1, GPC1, GPC4, ICAM1, ICAM2, ICAM3, IL6ST, ITGA2, ITGA2B, ITGA5, ITGA6, ITGAL, ITGAM, ITGB1, ITGB2, ITGB3, JAM3, LDLR, LRP1, LY75, LYVE1, MCAM, NECTIN1, NECTIN2, NRP1, PECAM1, PLXND1, PTPRJ, PVR, SELP, SLC12A2, SLC27A4, SLC2A1, SLC2A3, SLC3A2, STAB1, TFPI, TIE1, VCAM1, VLDLR
